Paper: PMC10850360
Gene lists read by software from the paper's tables and supplementary files (Rummagene). Names were converted to human gene symbols, whatever the organism studied; row order is not kept.

Column: 41598_2024_53599_MOESM4_ESM.xlsx-Sheet1-Names_of_pyroptosis_related_genes_PRGs_obtained_for_further_analysis
Genes (29): GSDME NLRP7 PRKACA CASP3 GSDMA PJVK GPX4 AIM2 GSDMB IL18 CASP5 IL1B CASP6 NLRC4 NOD2 NLRP3 ELANE IL6 NLRP2 PLCG1 NLRP6 NOD1 CASP9 NLRP1 GSDMD CASP4 CASP8 GSDMC CASP1

Column: 41598_2024_53599_MOESM4_ESM.xlsx-Sheet1-Unnamed_1
Genes (28): NAIP CHMP4C GZMA HMGB1 TP53 CHMP4A CHMP7 IRF1 SCAF11 BAK1 CHMP4B CYCS NLRP9 CHMP2A PYCARD IRF2 IL1A CHMP2B APIP TNF BAX TP63 CHMP3 GZMB CHMP6 ZBP1 DHX9 TIRAP
